Paper: PMC9677229
Source: Rummagene, which extracts columns of genes from supplementary tables. Genes are given as human symbols even where the study used another organism, and not in the table's order.

Column: v1.xml-Table_6-Gene
Genes (8): COL5A1 COL1A1 SKI FLG COL3A1 TNXB FKBP14 COL5A2
